Paper: PMC9278726
Gene lists read by software from the paper's tables and supplementary files (Rummagene). Names were converted to human gene symbols, whatever the organism studied; row order is not kept.

Column: jhc-9-595.nxml--Candidates_for_Gene_Expression_Signature_FC_2_pAdj_0_001
Caption: to lenvatinib; and one with those that respond better to regorafenib compared to sorafenib (**Table 4**)  Gene Expression Signature CandidateSignature GroupGAGE12HGJB6PTCHD3PRH1-PRR4C6orf222HBBC17orf99GOLGA6ACRYAACCL23RP11-347C12.3RP11-514O12.4FAM180BTMPRSS4
Genes (11): FAM180B CRYAA TMPRSS4 IL40 GOLGA6A GJB6 HBB BNIP5 CCL23 PTCHD3 GAGE12H
